Paper: PMC11484044
Source: Rummagene, which extracts columns of genes from supplementary tables. Genes are given as human symbols even where the study used another organism, and not in the table's order.

Column: Table1.xlsx-Supplementary_Table_1-Unnamed_4
Genes (17): CHAT CHRNB2 CYP4F22 DNAH11 DRC2 FLNB GHSR MMP9 MPO NBEAL2 PLA2G7 RIPK4 SERPIND1 SIX5 SYNE1 TBCE TSEN54

Column: Table2.xlsx-Supplementary_Table_2-Unnamed_4
Genes (8): BCR CYP11B2 EPHA7 FLG MTOR NBPF11 NOTCH2 TAF1B

Column: Table6.xlsx-Supplementary_Table_6-Supplementaty_Table_6_Genes_undergoing_CNVs_detected_by_sequenza_and_by_Excavator_with_high_confidence
Genes (10): CAPZA2 CAV1 CAV2 DPRX HCN2 MET MUC16 SEMA3A SEMA3D TES

Column: Table8.xlsx-Cancer_Driver_Genes-Supplementaty_Table_8_Pediatric_and_adult_sarcoma_driver_genes
Genes (77): AKT1 ALK ARID1A ASGR1 ASXL1 ATM ATRX BAP1 BCOR BCORL1 BRCA2 CDH1 CDKN2A CHEK2 CNPY3 COL2A1 CREBBP CTNNB1 EPHA1 EPHA5 EPHA7 ERBB4 EZH2 FANCA FBXW7 FLG FLT4 HDAC2 HRAS HS6ST1 IDH1 IDH2 IRS1 KDM6A KIT KMT2D KRAS LAPTM4B LTK MALRD1 MDC1 MED12 MET MOS MST1R MUTYH MYOD1 NF1 NOTCH1 NRAS NTRK1 NUMA1 PDGFRA PDGFRB PI4KA PIK3CA PLCG1 PTCH1 PTEN PTK2B PTPRB PTPRT RB1 RECQL4 RET RHOA RIOK2 ROS1 SETD2 SIRPA STAG2 SYK TMEM60 TP53 UNC50 WRN ZMYM3

Column: Table8.xlsx-Actionable_Genes-Supplementaty_Table_8_Actionable_genes
Genes (164): ABL1 ABL2 AKR1B1 AKT1 AKT2 AKT3 ALK APC AR ARAF ATM ATR AURKA AURKB AURKC BAP1 BCL2 BCR BRAF BRCA1 BRCA2 BTK CBFB CCND1 CCND2 CCND3 CCNE1 CDK4 CDK6 CDKN1B CDKN2A CDKN2B CDKN2C CHEK2 CSF1R CSF3R CTNNB1 DDR1 DDR2 DNMT1 DNMT3A DOT1L EGFR EPHA1 EPHA2 EPHA3 EPHA4 EPHB2 ERBB2 ERBB3 ERBB4 ERCC2 ESR1 EZH2 FBXW7 FGF3 FGF4 FGFR1 FGFR2 FGFR3 FGFR4 FH FKBP5 FLCN FLT1 FLT3 FLT4 FUS FYN GNA11 GNAQ HDAC9 HGF HRAS HSP90AA1 IDH1 IDH2 IGF1R IGF2 JAK1 JAK2 JAK3 KDR KIT KMT2A LCK LYN MAP2K1 MAP2K2 MAP2K4 MAP3K1 MAP3K11 MAP3K4 MAP4K1 MAPK1 MAPK8 MDM2 MET MGMT MITF MMP2 MPL MST1R MTOR MYCN MYD88 NCOR2 NF1 NF2 NOTCH1 NOTCH2 NOTCH3 NOTCH4 NPM1 NRAS NTRK1 NTRK2 NTRK3 PALB2 PDGFB PDGFRA PDGFRB PGF PGR PIK3C2B PIK3CA PIK3CB PIK3CD PIK3R1 PIK3R2 PIP5K1A PLCG2 PML PRKCZ PTCH1 PTEN PTPN11 RAC1 RAD50 RAF1 RARA RET RICTOR ROS1 RUNX1 SLTM SMARCB1 SMO SMOX SRC STK11 STK4 SYK TAOK1 TAOK2 TEK TET2 TOP2A TSC1 TSC2 TYK2 VEGFA VEGFB YES1

Column: Table8.xlsx-Neutrophil-related_Genes-Supplementaty_Table_8_Neutrophil-related_genes
Genes (34): CD274 CXCL2 CXCL5 CXCR2 HGF IL1R1 IL6 IL7 MCL1 MET MMP9 MPO NOTCH1 PIK3AP1 PIK3C2A PIK3C2B PIK3C2G PIK3C3 PIK3CA PIK3CB PIK3CD PIK3CG PIK3IP1 PIK3R1 PIK3R2 PIK3R3 PIK3R4 PIK3R5 PIK3R6 PROK2 SNAI1 SOX2 STAT3 VSIR

Column: Table9.xlsx-Supplementary_Table_9-Unnamed_1
Genes (1811): AADAC AAK1 ABCA1 ABCA7 ABCB6 ABCG1 ABHD14A-ACY1 ABHD16A ABI3 ABTB3 ACAD11 ACADL ACKR3 ACSL1 ACSL4 ACSL5 ACY1 ADA2 ADAM19 ADAM28 ADAM8 ADAM9 ADAMTS1 ADAMTS15 ADAMTS4 ADAMTS9 ADAMTSL4 ADAP1 ADAP2 ADAT3 ADGRB3 ADGRD1 ADGRE2 ADGRE3 ADGRE5 ADGRG3 ADORA2A ADORA2B ADORA3 AGAP6 AGO2 AGR2 AIF1 AKAP17A AKAP19 AKNA ALAS2 ALDH1A2 ALDH1A3 ALDH3B1 ALDOA ALOX12 ALOX5 ALOX5AP AMH AMPD2 AMPD3 AMT ANGPTL1 ANKH ANKHD1 ANKHD1-EIF4EBP3 ANKRD44 ANPEP ANTXR2 ANXA8 ANXA8L1 AOAH AP1S3 APBB1IP APBB3 APH1B APOBEC3A APOBEC3C APOBEC3D APOBR APOC2 APOD AQP1 AQP9 ARAP2 ARC AREG ARHGAP11B ARHGAP15 ARHGAP23 ARHGAP26 ARHGAP27 ARHGAP30 ARHGAP9 ARHGDIB ARHGEF10 ARHGEF3 ARID3A ARID5A ARL11 ARL4A ARL4C ARL6IP4 ARPC1A ARPC1B ARPC4-TTLL3 ARPIN-AP3S2 ARRB2 ARRDC4 ARSB ARSG ARSI ARX AS3MT ASAP2 ASDURF ASIP ASMTL ASNS ASPN ASTL ATF3 ATF5 ATF7-NPFF ATN1 ATP13A3 ATP1A3 ATP1B1 ATP1B3 ATP2A3 ATP2B1 ATP5MF-PTCD1 ATP6V0A1 ATP6V0C ATP8B4 ATXN7 AUTS2 AVPI1 B3GNT7 B4GALT1 BACC1 BACH1 BACH2 BARX2 BASP1 BBS1 BCAT1 BCKDHA BCL11A BCL2A1 BCL2L11 BCL2L2-PABPN1 BCL3 BCL6 BCL9L BDKRB1 BDP1 BEND2 BEST1 BGLAP BHLHE40 BHLHE41 BICC1 BICRA BIN2 BIRC3 BIVM-ERCC5 BLID BMP2 BNC1 BORCS5 BORCS8-MEF2B BRINP2 BSCL2 BST1 BTBD19 BTG1 BTG2 BTK BUB1B-PAK6 C11orf21 C11orf87 C11orf96 C11orf98 C16orf54 C16orf89 C17orf107 C18orf32 C19orf33 C19orf38 C1QA C1QB C1QC C1R C1S C1orf162 C2 C22orf15 C2CD4A C2CD4B C3 C3AR1 C4A C4B C5AR1 C5AR2 C6orf141 C7 C7orf25 C9orf72 CA12 CALB2 CALCA CALCB CALHM6 CALML4 CAMK2A CAMK4 CAMP CAPN3 CASP9 CASS4 CASTOR2 CAVIN2 CBARP CBFA2T3 CCDC169-SOHLH2 CCDC170 CCDC69 CCDC71L CCDC80 CCDC88B CCK CCL2 CCL20 CCL3 CCL4 CCL4L2 CCL5 CCL7 CCN1 CCN2 CCN4 CCNYL1 CCPG1 CCR1 CCR3 CCR4 CCR5 CCR7 CCRL2 CD14 CD163 CD180 CD200 CD200R1 CD209 CD226 CD244 CD274 CD28 CD300A CD300C CD300E CD300LB CD302 CD33 CD37 CD38 CD3D CD3E CD3G CD4 CD44 CD48 CD5 CD53 CD58 CD6 CD68 CD69 CD7 CD74 CD80 CD83 CD84 CD86 CD8A CD93 CD96 CD99 CDC20B CDC42EP2 CDCP1 CDK11A CDK3 CDK5RAP3 CDKN1A CDRT4 CEACAM1 CEACAM3 CEACAM6 CEBPB CEBPD CELF2 CELF6 CEMIP CEMIP2 CENPS-CORT CEP295NL CERKL CES1 CFAP144 CFAP298-TCP10L CFB CFD CFH CFI CFP CHD1L CHD4 CHI3L1 CHKB CHMP1B CHMP4A CHST11 CHST15 CHSY1 CHTF8 CHURC1-FNTB CIITA CKLF CKLF-CMTM1 CLCF1 CLDN15 CLDN18 CLEC10A CLEC12A CLEC2D CLEC2L CLEC4A CLEC4D CLEC4E CLEC5A CLEC7A CLIP3 CLN3 CLN8 CLU CMC4 CMKLR1 CMTM7 CNN2 COMMD3-BMI1 CORO1A CORO2B CORO7 CORO7-PAM16 COTL1 COX16 COXFA4L3 CPA4 CPEB2 CPT1B CR1 CRABP1 CREB5 CREG1 CREM CRIP1 CRISPLD2 CRLS1 CRYBB1 CRYBG1 CRYGS CSF1R CSF2RB CSF3R CSNK2B CSRNP1 CST3 CST7 CSTA CTDNEP1 CTH CTLA4 CTSB CTSC CTSD CTSL CTSS CTSZ CUX1 CXADR CXCL1 CXCL16 CXCL2 CXCL3 CXCL5 CXCL6 CXCL8 CXCR1 CXCR2 CXCR4 CXXC5 CYB5D1 CYBB CYP1B1 CYP20A1 CYP27A1 CYP4B1 CYP4F22 CYP4F3 CYP4V2 CYP51A1 CYTH4 CYTIP CYYR1 DAB1 DAB2 DACT1 DAPP1 DBI DBNDD2 DCHS2 DCUN1D3 DDI2 DDT DDX47 DDX60L DEF6 DEFA3 DENND1C DERPC DES DHPS DHRSX DIABLO DISC1 DKK1 DLL1 DMBT1 DMXL2 DNAJC25-GNG10 DNMBP DOCK10 DOCK11 DOCK2 DOCK4 DOCK5 DOCK8 DOK2 DOK3 DPEP2 DPYD DSC2 DSC3 DSE DSG2 DUSP1 DUSP2 DUSP4 DUSP5 DUSP6 DUSP8 DYNLRB1 DYNLT2 DYSF ECM1 EEF1G EEIG2 EFHD2 EFNB2 EGFL6 EGFL8 EGLN1 EGLN3 EGR1 EGR3 EGR4 EHD1 EIF4A1 EIF4EBP3 ELF4 ELL ELL2 ELMO1 ELOVL7 EMB EMILIN1 EMILIN2 EMP1 ENC1 ENG ENPP2 ENPP3 ENPP4 ENTPD7 EOLA2 EPAS1 EPB41L3 EPGN EPHB2 EPS8 EPSTI1 ERCC5 EREG ERFE ERN1 ERRFI1 ETS1 ETV3 EVI2A EVI2B F11R F13A1 F2RL1 F2RL2 FAM107B FAM110B FAM110C FAM124A FAM180A FAM20A FAM20C FAM220A FAM78A FAM89B FBRSL1 FCAR FCER1G FCGR2A FCGR2B FCGR3A FCGR3B FCN1 FCRL1 FDX2 FFAR2 FFAR3 FGD2 FGD3 FGD4 FGF11 FGFR1 FGL2 FGR FHL1 FKBP2 FKBP5 FLNC FLT3LG FLVCR2 FMC1 FMC1-LUC7L2 FMN1 FMNL1 FOLR2 FOS FOSB FOSL1 FOSL2 FOXC1 FPR1 FPR2 FPR3 FST FTL FXYD5 FXYD6-FXYD2 FYB1 GAB2 GAB3 GABARAP GABARAPL1 GABRA5 GABRB3 GABRR1 GAD1 GADD45B GAL GAL3ST2 GALNT4 GALNT9 GASK1B GATA6 GBGT1 GBP5 GC GCH1 GCNT1 GCOM1 GDF1 GDNF GEM GET1-SH3BGR GET4 GFI1B GFPT2 GIMAP1-GIMAP5 GIMAP4 GIMAP5 GJB2 GK GLA GLI3 GLIPR1 GLIPR2 GLT1D1 GLUL GMFG GMIP GMPR GNA13 GNA15 GNG10 GNG12 GNG2 GNG5 GNLY GOLGA8A GP1BA GP1BB GP9 GPAT3 GPCPD1 GPNMB GPR132 GPR137B GPR155 GPR171 GPR183 GPR21 GPR3 GPR34 GPR37 GPR52 GPR65 GPR84 GPRASP3 GPRC5A GPRC5B GPS2 GPX3 GRAP2 GRIA2 GRIA3 GRIN2D GSAP GSDMA GSTM1 GTF2A1L GTF2H4 GTPBP6 GZMA GZMB GZMH HAMP HAS1 HAS2 HAVCR2 HBB HBEGF HCK HCLS1 HCRTR1 HCST HDAC10 HDC HEG1 HEMGN HERC3 HERPUD1 HES4 HIC1 HIF1A HIRA HIVEP2 HIVEP3 HK2 HK3 HLA-B HLA-C HLA-DMA HLA-DMB HLA-DQA1 HLA-DQB1 HLA-DRA HLA-DRB1 HLA-DRB5 HLA-G HMOX1 HOXB2 HOXB3 HOXB4 HOXC5 HOXD11 HP HPCAL1 HPSE HRH1 HRH2 HS3ST3B1 HSD17B2 HSD3B7 HSH2D HSPB2 HSPB7 HSPE1-MOB4 HTD2 HTR2B ICAM1 ICAM3 ICOS IDS IER2 IER3 IER5 IER5L IFI30 IFI44 IFI44L IFI6 IFITM2 IFNAR1 IFNAR2 IFNE IFNGR1 IGF2 IGF2BP3 IGFLR1 IGSF21 IGSF6 IGSF9B IKZF1 IKZF3 IL10 IL10RA IL10RB IL12RB1 IL13RA1 IL13RA2 IL18 IL18RAP IL1A IL1B IL1R1 IL1R2 IL1RN IL21R IL2RA IL2RB IL2RG IL33R IL36R IL4I1 IL4R IL6 IL6R IL7R ILDR2 INAFM2 INHBA INO80B INPP5D INSIG1 INSM1 IPCEF1 IPO4 IQCJ-SCHIP1 IQGAP2 IQSEC1 IRAG2 IRAK2 IRAK3 IRF2BP2 IRF4 IRF5 IRF8 IRF9 ISG20L2 ISY1-RAB43 ITGA2 ITGA2B ITGAL ITGAM ITGAX ITGB2 ITGB3 ITGB8 ITIH4 ITK ITLN1 ITPR2 ITPRIP JAML JMJD7 JMJD7-PLA2G4B JPH4 JUNB JUND KANK3 KASH5 KAT2B KBTBD11 KBTBD8 KCNA3 KCNAB2 KCNC4 KCNG2 KCNJ2 KCNK1 KCNK6 KCNN4 KCNQ1 KCNRG KCTD12 KDM6B KIAA0408 KIF21B KIF5C KLF16 KLF2 KLF3 KLF4 KLF5 KLF6 KLF7 KLF9 KLHL6 KLK11 KLRF1 KLRK1 KRIT1 KRT10 KRT17 KRT5 KRTCAP2 KYAT1 KYNU LACC1 LAIR1 LAMP1 LAPTM5 LAT LAT2 LCK LCN2 LCP1 LCP2 LDLRAD4 LFNG LGALS2 LGALS9 LGI2 LGMN LHFPL2 LIF LILRA1 LILRA2 LILRA5 LILRA6 LILRB1 LILRB2 LILRB3 LILRB4 LILRB5 LIMS1 LINC02210-CRHR1 LIPA LIPN LITAF LMTK1 LMX1A LNPEP LONRF3 LOX LOXL3 LPAR5 LRATD1 LRCH4 LRP11 LRP1B LRP2 LRRC25 LRRC8B LRRC8C LRRK1 LRRN4 LSMEM1 LSP1 LST1 LTB LTB4R2 LY6G5B LY6G6F LY75 LY75-CD302 LY86 LY9 LYL1 LYN LYNX1 LYPD3 LYVE1 LYZ MAB21L3 MAD1L1 MAF MAFF MAFK MAGEL2 MAL MALT1 MAML2 MAMLD1 MAN1A1 MAN1C1 MAN2B1 MANBA MAP2K3 MAP3K1 MAP3K7CL MAP3K8 MAPRE2 MARCKS MARCO MAT2A MBD6 MBNL3 MBP MCC MCL1 MCOLN1 MCTP1 MCTP2 MCTS2 MDP1 MEDAG MEF2B MEF2C MEF2D MEFV MELTF METRNL MFNG MFSD1 MGAT1 MGAT4A MGAT5B MICOS10-NBL1 MIDEAS MIDN MIF MILR1 MKNK1 MKRN3 MLXIP MMP1 MMP10 MMP19 MMP24 MMP25 MMP3 MN1 MNDA MOB3A MOB3B MPEG1 MPIG6B MPP1 MPPED2 MRAS MRC1 MRM2 MROH7 MRPL12 MRPL38 MRPL53 MRPS24 MS4A1 MS4A14 MS4A4A MS4A4E MS4A6A MS4A7 MSANTD3-TMEFF1 MSC MSH5 MSR1 MT-ATP6 MT-ATP8 MT-CYB MT-ND1 MT-ND2 MT-ND4 MT-ND4L MT-ND5 MT-ND6 MT1E MT1X MT2A MTERF3 MTHFS MTSS1 MUC16 MUC19 MUSTN1 MX1 MX2 MXD1 MYADM MYD88 MYO15B MYO18A MYO1E MYO1F MYO1G MYO7A MYO9B MYOM2 MYRF NABP1 NAMPT NAPSA NBEAL2 NBPF3 NCEH1 NCF1 NCF2 NCF4 NCOR2 NCR3LG1 NDST2 NDUFA13 NDUFA7 NDUFC2-KCTD14 NDUFV2 NEDD8-MDP1 NEDD9 NETO1 NFAM1 NFATC1 NFATC2 NFE2 NFIC NFIL3 NFKB1 NFKBID NFKBIZ NHEJ1 NHERF1 NHSL2 NICN1 NID2 NINJ1 NIPAL2 NIPAL4 NKG7 NKX3-1 NLGN2 NLRC3 NLRC4 NLRC5 NLRP12 NLRP3 NLRP6 NME1-NME2 NME2 NMU NOCT NOD2 NOP2 NOS1 NOSIP NPAS4 NPC2 NPFF NPFFR2 NPHP3 NPHS1 NPL NPPC NPTX2 NR2F2 NR4A1 NR4A2 NR4A3 NRARP NRG3 NRGN NRIP1 NRIP3 NRN1 NRP1 NRP2 NRROS NSG2 NT5C1B-RDH14 NUAK2 NUP210 NUSAP1 NXPH2 OASL OGFRL1 OLFM2 OLFML2B OLR1 ORAI3 OSBPL10 OSCAR OSM OSR1 OTULINL OVCA2 P2RX1 P2RY10 P2RY12 P2RY13 PABPC1L PADI4 PAG1 PAM16 PAPSS2 PARP15 PARP8 PAX1 PCDH20 PCDH7 PCDHGA1 PCDHGA11 PCDHGA12 PCDHGA2 PCDHGA3 PCDHGA4 PCDHGA5 PCDHGA6 PCDHGA7 PCDHGA8 PCDHGA9 PCDHGB1 PCDHGB2 PCDHGB3 PCDHGB4 PCDHGB5 PCDHGB6 PCDHGB7 PCDHGC4 PCDHGC5 PCED1B PCK1 PCP4 PCTP PDE2A PDE4A PDE4B PDE8B PDF PDPN PDXP PDZRN3 PEA15 PEBP4 PEDS1-UBE2V1 PEG10 PET117 PF4 PF4V1 PFKFB3 PGC PGGHG PGLYRP2 PHACTR1 PHACTR2 PHF21B PHLDA1 PHLDB2 PIGR PIGY PIK3AP1 PIK3CD PIK3CG PIK3R2 PIK3R5 PIK3R6 PILRA PILRB PIM1 PIM3 PIP4K2A PITPNM1 PKHD1L1 PLA2G2A PLA2G4B PLA2G7 PLAC8 PLAT PLAU PLAUR PLB1 PLBD1 PLBD2 PLCB2 PLCXD1 PLEK PLEKHA2 PLEKHA7 PLEKHO2 PLIN2 PLK2 PLK3 PLSCR1 PLSCR3 PLTP PLXNC1 PLXND1 PMF1-BGLAP PNOC PNP POC1B-GALNT4 POFUT2 POLD4 POSTN POU2F2 PPAN-P2RY11 PPARD PPBP PPP1R1A PPP2R3B PRAF2 PRAM1 PRAME PRC1 PRDM1 PRDM8 PRF1 PRG4 PRICKLE4 PRKACA PRKCQ PRLR PRMT2IP PRND PROCR PROK2 PROX1 PRR5 PRR5-ARHGAP8 PRR9 PRRT2 PRUNE2 PSAP PSD4 PSMA2 PSMA6 PSMA8 PSMB10 PSTPIP1 PTAFR PTCRA PTGDS PTGER2 PTGER4 PTGES3L-AARSD1 PTGIS PTGS1 PTGS2 PTP4A1 PTPN12 PTPN18 PTPN6 PTPN7 PTPRC PTPRCAP PTPRE PTPRJ PTPRO PTX3 PVRIG PYGL QSOX1 RAB20 RAB24 RAB31 RAB3A RAB3B RAB4B RAB5C RAB5IF RAB7B RAB8B RABGEF1 RAC2 RAD50 RALGDS RAMP1 RAP2B RAPGEF1 RAPGEF6 RAPH1 RARRES1 RASA3 RASGRP1 RASGRP2 RASGRP4 RASL11A RASSF2 RASSF3 RASSF4 RASSF5 RBAK-RBAKDN RBM14-RBM4 RBM34 RBPMS2 RCAN2 RCSD1 RDH10 REL RELB RELL1 RELT RFFL RFTN1 RFTN2 RGS1 RGS18 RGS2 RGS4 RHBDF2 RHOB RHOF RHOG RHOU RILPL2 RIMS1 RIPOR2 RNASE1 RNASE2 RNASE3 RNASE4 RNASE6 RNASEH2A RNASEK RNASET2 RND3 RNF103-CHMP3 RNF122 RNF125 RNF144B RNF149 RNF19B RNF207 RNF31 RPL17 RPL17-C18orf32 RPL24 RPL36A-HNRNPH2 RPL39 RPL41 RPS10 RPS10-NUDT3 RPS11 RPS17 RPS27 RPS3A RPS6KA3 RPSA RSPO2 RTEL1 RTN1 RTN4 RUBCNL RUFY4 RUNX1 RUNX2 S100A11 S100A12 S100A8 S100A9 S100P S1PR3 S1PR4 SAMD4A SAMHD1 SAMSN1 SAP25 SASH3 SAT1 SATB1 SBNO2 SBSPON SCHIP1 SCIMP SCIN SCN5A SCNN1G SCO2 SCPEP1 SDC3 SDCBP SDS SDSL SEC14L2 SELL SELPLG SEMA4A SEMA4D SEMA6B SEMA6D SEMA7A SERPINB1 SERPINB2 SERPINB3 SERPINB4 SERPINB7 SERPINB8 SERPINB9 SERPINE1 SERPINF1 SERTAD2 SESN2 SESN3 SFMBT2 SFTPA1 SFTPA2 SFTPB SFTPC SFTPD SGIP1 SGK1 SGMS2 SGPP2 SGSM3 SH2B2 SH2D2A SH3BGR SH3BP1 SH3GL3 SH3RF1 SH3TC1 SHB SHPK SIGLEC1 SIGLEC11 SIGLEC14 SIGLEC5 SIGLEC7 SIGLEC9 SIM2 SIPA1L2 SIRAL2 SIRPB1 SIRPB2 SIX2 SKAP1 SKAP2 SLA SLA2 SLAMF6 SLAMF8 SLC11A1 SLC15A3 SLC16A10 SLC16A3 SLC16A6 SLC16A7 SLC22A15 SLC22A23 SLC22A4 SLC24A4 SLC25A19 SLC25A32 SLC25A37 SLC25A44 SLC25A6 SLC26A9 SLC28A3 SLC2A14 SLC2A3 SLC2A5 SLC2A6 SLC2A9 SLC31A2 SLC36A1 SLC37A2 SLC39A1 SLC39A8 SLC41A2 SLC43A2 SLC43A3 SLC44A5 SLC46A3 SLC4A1 SLC4A5 SLC6A6 SLC71A1 SLC7A2 SLC7A7 SLC7A8 SLC8A1 SLC8B1 SLC9A9 SLCO2B1 SLCO4A1 SMAD7 SMAP2 SMIM3 SMIM39 SMIM40 SMOC2 SMPDL3A SNAI1 SNCA SNCAIP SNRPN SNURF SNX10 SNX15 SNX20 SOBP SOCS3 SOD2 SORL1 SOX13 SP140 SPARCL1 SPATA22 SPI1 SPIB SPN SPNS1 SPOCK1 SPOCK2 SPOUT1 SPSB1 SPTBN5 SQOR SRA1 SRCAP SRF SRGN SRXN1 SRY SSH2 SST ST20-MTHFS ST3GAL1 ST6GAL2 ST6GALNAC2 ST6GALNAC6 ST8SIA4 STAB1 STARD8 STAT4 STC1 STEAP4 STIMATE STIMATE-MUSTN1 STK10 STK17B STK26 STK40 STON1-GTF2A1L STX11 STX16 STX1B STXBP5L SULF2 SULT1B1 SUPT4H1 SUSD3 SUSD6 SV2A SV2C SYCE1L SYCP1 SYK SYN1 SYNDIG1 SYNGAP1 SYNJ1 SYNJ2BP-COX16 SYT4 SYT6 SYTL3 SYTL5 TACC1 TAF10 TAL1 TAMALIN TAP2 TASL TAX1BP3 TBC1D10C TBC1D2 TBC1D3L TBX18 TBXAS1 TCF4 TCF7 TCIM TCIRG1 TEN1 TENT5C TFAP2A TFAP2B TFEC TFPI2 TFRC TGFB1 TGFBI TGFBR2 TGIF2-RAB5IF TGM1 TGM2 TGOLN2 THBD THBS1 THBS4 THEMIS THEMIS2 THSD7A THSD7B TIAM1 TICAM1 TICAM2 TIMD4 TIMP1 TIMP2 TIPE2 TIPE3 TJP2 TKTL1 TLE4 TLNRD1 TLR1 TLR2 TLR4 TLR6 TLR7 TLR8 TM4SF1 TM6SF1 TM9SF1 TMBIM4 TMC6 TMC8 TMCC3 TMED7-TICAM2 TMEFF1 TMEM100 TMEM106A TMEM140 TMEM150B TMEM154 TMEM156 TMEM229A TMEM265 TMEM273 TMEM35B TMEM51 TMEM86B TMEM88 TMIGD3 TMOD1 TNC TNFAIP2 TNFAIP3 TNFRSF10A TNFRSF10C TNFRSF10D TNFRSF11B TNFRSF12A TNFRSF13C TNFRSF1A TNFRSF1B TNFRSF21 TNFRSF6B TNFRSF8 TNFRSF9 TNFSF12 TNFSF12-TNFSF13 TNFSF13 TNFSF13B TNFSF14 TNFSF15 TNFSF18 TNFSF8 TNNI3K TNS3 TNXB TOB1 TOB2 TOMM6 TOR4A TP53INP2 TPCN1 TPCN2 TPP1 TPTEP2-CSNK1E TRAPPC1 TREM1 TREM2 TREML1 TREML2 TREX1 TREX2 TRH TRHR TRIB1 TRIM14 TRIM34 TRIM39-RPP21 TRIM58 TRIM6-TRIM34 TRIM9 TRPM2 TRPS1 TRPV4 TSC22D2 TSFM TTC4 TTC7A TTLL3 TTYH3 TUBA4A TUBB1 TUBB2B TUBB3 TVP23C-CDRT4 TXK TXNDC12 TXNDC5 TYMP TYROBP UBALD1 UBASH3A UBASH3B UBE2E2 UBE2V1 UCHL3 UCP2 UGCG ULBP1 UNC13D UNC5D UNC93B1 UPK1B UPK3B UPK3BL1 UPP1 URGCP-MRPS24 USP3 UTP14C UTS2B VAMP2 VAMP7 VAMP8 VASP VCAN VCL VEGFC VENTX VGF VGLL3 VIPR2 VMO1 VMP1 VNN2 VPS37B VSIG4 VSIR VTN VWCE WAS WBP1 WDFY4 WDR74 WDR83OS WIF1 WIPF1 WIPI1 WT1 XG YES1 ZAP70 ZBED1 ZBED6 ZBTB18 ZBTB7A ZBTB9 ZC3H11A ZC3H12A ZDBF2 ZDHHC2 ZFP36 ZFP36L1 ZFP36L2 ZFP42 ZHX1-C8orf76 ZIM2 ZMIZ1 ZMYND15 ZNF177 ZNF217 ZNF331 ZNF385A ZNF410 ZNF511-PRAP1 ZNF548 ZNF559-ZNF177 ZNF564 ZNF709 ZNF816-ZNF321P ZYX
